Paper: PMC8633307
Gene lists read by software from the paper's tables and supplementary files (Rummagene). Names were converted to human gene symbols, whatever the organism studied; row order is not kept.

Column: Table2.XLSX-Sheet1-Gene_refGene
Caption: Click here for additional data file
Genes (966): CEP70, MALRD1, GRAMD1A, AP2A2, CDCP2, HELZ2, GABRR2, OR10H3, ANKRD29, CHUK, ADAMTS9, TCF24, HPN, NTRK1, CDH19, RIN3, PLEC, COL5A2, GSTM2, PHLPP1, PIK3CG, ST6GALNAC1, C7, ARHGEF3, SACS, ZNF668, MPO, SLC7A6, AGRN, LRPAP1, PYGM, MGA, UBA2, ANKDD1A, ATG4A, CACNA1A, MSH6, FOXA1, ATOSA, POU3F1, VEGFB, UMAD1, ZFYVE21, SNX11, CCDC188, RYR1, PPP1R27, AMMECR1, ZNF541, MYBPH, ZNF618, LRTM2, OTOGL, ASNS, SPTA1, BMPER, SACK1A, SLC9B1, MROH1, SIPA1L3, NAA30, OLFML2A, KMT2B, ADA, GIGYF2, CACNA1B, TONSL, PODXL, ABHD6, PPP1R3E, EXOC8, OLIG1, ZNF287, NAAA, MYBPC3, FAM8A1, KIAA1755, PKD1, SPEG, ERCC2, NETO1, STAB2, VARS2, MN1, DUSP2, TNRC18, LETMD1, ARMH1, UTP20, DMGDH, ZNF440, CHRNA3, PCYOX1, SKIDA1, IRX1, MICU3, CCDC34, COMP, CEP295, NAPA, MYCT1, PRKAR2B, TGIF1, IQGAP3, NOL10, MFSD1, NKD1, PKLR, SLC2A14, IFIH1, LRRN4, AHCY, ARVCF, SBF1, ARHGAP17, DDX49, ALG10B, POLQ, PRSS3, PLG, ABCB5, GTF3C3, PTCHD3, CAPN12, GPR161, CHID1, PCDH1, CNTRL, NOP56, GTF3C6, JAM2, LRRC66, KIAA1549, TTLL3, NRAP, ENAH, EVI5, SLC25A38, DEPDC5, TULP4, NHLRC3, ARHGEF40, RNF150, FOXK1, DYNC2H1, MED12L, LZTR1, MOK, BRD10, CHD8, MPRIP, SKIC2, UTP6, SEC16A, NOTCH4, LPCAT1, PPFIA4, ABCC6, MED23, NOS2, PCDHGA4, TH, CACNB2, USP31, TRPC1, AAR2, MRC2, ACACB, GRIN3B, TCERG1, KLF13, TXNDC11, CTTNBP2, PCDHGB1, MRPL9, FGF5, JHY, SERPINA2, DOCK6, TOP1, RSPO2, CD46, MYO19, GIMAP8, NUP42, MYL1, BUD13, NDUFV3, TMTC4, WFIKKN1, NHSL1, SIRPB1, PWWP2A, DYNC1LI2, MCM7, NSUN2, CEP164, KMT5A, OR4E1, SLC6A11, NEFM, PLXNA3, MEF2A, ZNF316, DNAJA3, C21orf140, REEP5, CCER2, MYOM2, S100A14, PLEKHO1, ZNF18, KIF14, PPEF2, PKDCC, FARP2, ZNF568, AGBL2, SIRT1, CRB3, PDIA3, FBXO21, ITGAD, CLSTN3, STRIP2, VPS37C, ELP1, IGSF5, ARSD, ZNF165, SON, PGM3, LMBR1L, CTNS, DYNLL1, STRADB, RIMS2, LRRC4C, SPAG6, HES4, RAB26, ABCA3, NRXN1, SLC15A5, PUS3, LCORL, IFNK, MPDZ, HMBS, LAIR2, KREMEN2, PEX19, GIPR, RTKN2, TNFRSF21, MPL, OR2J1, ADGRV1, PITX2, SPINDOC, KIAA2012, IFNGR1, WWC2, CUL9, UTF1, MNMIP1, MMACHC, NBAS, LRRC39, YBEY, GCN1, ABCG5, RANGAP1, AVPR1A, AEBP1, CDK13, UBOX5, CEP170B, RIC1, CNOT1, GALE, N4BP2, NAALADL1, AK9, SGCA, DNAAF8, SDHC, TRPM2, SCNN1A, FAM120A, USP17L3, SPATA31C2, HFM1, C2orf42, RHBDF1, NUP133, MEP1B, PKD2L1, INTS15, CRB1, TCF3, MAP3K10, GPR176, SLC68A1, PDE6B, TENM4, SLC22A13, TMPRSS3, DNAH11, NOL8, LSP1, CC2D1A, KYAT3, DTNB, MXRA8, CNKSR3, KIAA0040, GPR149, SAMD9L, SH3GL1, NSUN7, PAQR4, TAF6L, SHLD2, SLC47A1, SPATA31F3, MITF, GAB3, KTN1, EIF4E2, DMTN, SLC22A24, KRT16, PABPC4, ABCA13, SOX21, CCDC70, FSTL4, SEC24B, TSPAN17, TMEM44, AQP1, FGD2, VWDE, CCZ1, TUBGCP6, ENGASE, SLC7A4, ZNF141, SLC15A1, GSR, UNC45B, PUSL1, SUPT20HL1, ELAPOR2, CYP26C1, ATN1, KMT2D, FHIP2B, TP73, WDR62, WRNIP1, AHSG, LRP2, C14orf93, G3BP1, DNAH7, SERPINA1, SVIL, PRR16, POU4F1, TBP, TEDDM1, SLC2A3, TEKT4, ADH1A, ADNP2, HLA-DRB1, MYO15A, EPHB6, NTRK2, FRG1, MESP1, ONECUT1, GDAP2, PAWR, DNMBP, TTC38, UGT2B10, COL6A2, NKX1-1, CROCC2, SLC17A9, COL6A3, HLA-DRB5, STEAP3, TPH1, CCDC107, GPR150, MCM4, PRKCZ, RTL3, PPL, BRD9, ALG2, MUC17, IRF2BPL, SLC38A9, COG6, SEC24C, YTHDC2, PPP1R3B, SCG3, C8orf89, MLANA, DNAJC22, PFAS, FASTKD1, TRANK1, ZNF528, MED15, ZNF561, ODAM, ZMYND12, COL6A5, ATP2C2, EVL, SMG9, SCN3A, SLC35G4, TPTE, NUTM2F, SPRED1, OR5W2, FER1L6, SEMA6C, DLK2, ACAN, PABPC1, CAPNS1, DST, TTF2, ESPN, LOXL2, SPHKAP, SLC25A5, PCDHGC3, ELP2, ZDHHC5, KIF21B, HSP90AA1, COL17A1, TRPM4, HCN2, LTB4R2, BIRC6, DSCC1, SLC12A3, CCDC177, GFRAL, IGFN1, ADAM18, MFNG, USF3, SPATA20, DECR1, TICRR, MEIOSIN, EHF, RNF207, MACC1, PRR7, CD40, PGRMC2, FANCD2, MYH4, DDOST, DMXL2, SNAPC4, CLMN, GZMA, CFAP99, HEXA, CNOT2, TBC1D19, AP1G2, PKHD1L1, AFF1, CRYBG2, CDC50B, SLC3A2, APOBEC3H, DYSF, HSD11B2, ALX3, CNOT12, DDX4, CALHM2, CKAP4, CEP290, C15orf61, MYL5, STARD4, NCKIPSD, CCR9, RAD1, PGAP6, RERE, CTRC, C8B, ABI3, TRIM71, VWA7, PLA2G2C, OR2T35, LRSAM1, VPS13D, FGB, VWA5B1, ANXA13, PRDM9, KHDRBS3, HACD1, ABCA4, RAB11FIP1, PRDM6, ACTL7B, VAV3, MAPK8IP2, HCFC1, CLCN7, GMFG, HOMER3, NDUFB9, MYH9, JMJD8, CCT6B, ARHGEF10L, UBXN11, RPL35A, TNC, ULK2, IDH3B, AGBL1, PLCL1, FMN2, CASP8AP2, DAPL1, CILK1, CAPN1, GALNT8, NCR3, SLC29A4, PRDM15, MRPL10, NCOR2, TALDO1, PLEKHA6, SLC37A2, LHX3, ACOX3, SETD2, ATP1A4, MYO5B, PCM1, ARMC6, SIX3, KIF15, TNIK, ABCC12, CAPN3, DNAJC27, S1PR2, TPO, ANAPC4, AR, VCAN, MROH2A, BST1, CFAP61, PHKG1, HHIPL1, MUSK, PABPC3, STAT5A, ITGB4, GATA1, CABYR, PRDM16, ZAR1, PAPPA, DNMT3L, SYTL4, MAST2, SUGT1, NPRL3, SLC22A4, POSTN, PRSS1, ALAD, ARHGEF33, NCOA6, TMEM108, KIF1A, FAM110D, PRIM2, NOC4L, FRMPD3, SKOR1, GLI1, SIGLEC16, HSPB7, LAMA3, ERAP1, PF4, SMG1, RUBCNL, SCN9A, CES5A, NEXN, SHISA6, RILPL1, C8orf58, FH, ASPN, CCDC170, ABCA8, LHFPL5, TMEM247, DNM3, KMT2C, DNPH1, FCGR3A, MEGF8, RMP64, ODF1, DSPP, COL4A2, MEGF11, SCN2A, ZFYVE19, COL18A1, PCK2, ATXN3, PRR13, TCF20, RPS6KB2, ADARB2, FBXO16, DLC1, NFATC4, LRRN2, TRABD2B, HRC, SCN10A, RASSF6, MARVELD3, GHSR, ARAP2, CDX1, KRT82, PRR5, SOAT2, CDC27, ARMC5, SERPINB12, TAOK2, EPB41L2, ZNF239, DMD, EXD3, ZNF488, EMC1, SDK1, ISM2, BLM, TSC1, IGFLR1, NKX1-2, CAPS2, TCN2, DBNL, TIMCC, LILRA2, CPZ, GJB2, MMUT, OPA3, ASB16, SPTLC1, GNG8, QRFP, CYB5R3, NRXN3, TLE2, B4GALNT4, TRPC6, ETV4, MICAL3, ULK1, ZFAND6, MYO9B, AFF3, PDE8B, MAML2, YJU2B, MUC3A, CNTLN, ANO4, UBR1, INSR, NEB, SERPINA4, ABCF3, ANKRA2, HCK, SLC9A8, DNAI3, ATXN1, B3GAT3, DUSP29, ATP7B, MKRN2OS, ZBTB42, LAMP5, NXF3, R3HCC1L, GIT2, ABCB11, CHRNA5, TTC39B, AOC2, LFNG, UQCRFS1, MYOM3, LRRC40, RAD54L2, GOLGA6L2, ARL2, PRR12, IFFO2, PTGS1, ENDOG, GPRIN1, RSPH6A, NLRP3, TDRD6, RFTN1, AK2, CC2D2A, CHRNA6, FARP1, GSTZ1, BCAR1, KDM6B, PCDHB3, PSME1, ARNT, ESX1, AIMP2, AXDND1, PIEZO2, LYSET, PDE3B, IGFALS, MARVELD2, MTRF1L, SIGLEC15, NOC3L, CERCAM, ANXA7, CLN3, CAPSL, TRPV2, GP5, ART5, ARID2, MCM2, EFCAB8, KASH5, CDH16, SNTA1, MYO18A, MTRFR, ADAMTSL1, SLC35B3, TAS1R2, TMC3, TCOF1, TOP6BL, GANC, FBN2, NFXL1, GNG4, TARS1, PKHD1, STARD9, BRD7, GXYLT1, TXLNB, SNX30, MICALL1, CLPS, CUBN, INO80, PALM3, CSGALNACT1, PTCH1, NDST4, OBSCN, PRDM11, TJP1, ZNF37A, UNC93A, PTPRZ1, MAP3K4, LAMB2, OR4Q2, CACNA1E, THAP11, CACNA1D, ESYT1, WDR93, KDM5B, ABCC11, RPP14, FN3KRP, OR4A15, MCOLN3, RBMXL2, ITGA6, MYH10, DOHH, PICALM, PROM2, CSMD3, ITPRIP, ZNF318, ENTPD2, MXRA5, SRRM5, SLC60A2, ANO7, NCAPD2, BMS1, ALMS1, HERC1, GUCY2C, NCOA7, TF, APIP, CUL4A, HEPHL1, MYOF, PRKCI, PAX2, TMEM43, ARL13B, PPARGC1B, CIBAR2, ONECUT2, MUC7, SEMA6B, FYB2, TMEM207, RIN2, HINT1, TUBB8, FLNC, MOV10L1, FRRS1L, UCP3, RARS2, TTN, KRT6C, RABEP2, PALD1, ADAMTS14, CAMK1, CACNA2D4, GGCX, SGSM3, DOK2, BACE2, CCDC28B, VCF1, KCNQ4, ADAMTS8, HTR3E, GNAT1, DNAH5, XYLT2, SYNE1, DRD5, ADAMTSL3, AHRR, NFX1, TGM3, ARSA, ACSS1, PLA2G7, TNFRSF13B, ALDH1L2, SI, HHIPL2, WDHD1, SLC4A4, CAPN15, RTN4IP1, G3BP2, SFR1, TENT2, TRPM1, LANCL1, GPR37, BEST1, DLEC1, SLC35D3, DPP6, ANO8, H3C1, P4HTM, MTCH2, RTN3, DNAH9, CRYBG3, ACOD1, ATP10D, ALDH1L1, ROPN1L, AACS, SMARCA1, ZNF723, RMDN3, DCAF4, KMT2E, NDST2, SLC22A16, IL1R2, AGAP3, CFHR1, DDX11, TG, WDR89, SETD1B, RHOBTB2, ZRANB3, THPO, MMRN1, TUBA4A, ABCC5, EIF2B4, HDAC9, BZW1, KRT15, POLD1, PAQR3, BRCA2, PCSK4, HCN3, MST1, HCN4, ALG13, PCDH15, SHROOM3, SVEP1

Column: Table1.DOC-0-Gene
Caption: Click here for additional data file
Genes (25): DRD5, RILPL1, DYNC2H1, TTLL3, CCDC28B, ARL13B, CEP164, GLI1, TUBA4A, MYO15A, GPR161, CC2D2A, DNAH11, PKHD1, DNAH5, PTCH1, TUBGCP6, PCDH15, CEP290, PKD1, SPAG6, ROPN1L, TEKT4, PCM1, CRB3

Column: Table3.XLSX-Sheet1-BDP1
Caption: Click here for additional data file
Genes (5): PPARA, ELF3, BDP1, MLXIPL, ZNF148
